Paper: PMC11802874
Gene lists read by software from the paper's tables and supplementary files (Rummagene). Names were converted to human gene symbols, whatever the organism studied; row order is not kept.

Column: 41467_2025_56642_MOESM1_ESM.docx-3-Protein
Genes (8): CYP8B1 CYP7A1 SREBF2 CYP3A4 INSIG1 HMGCR SREBF1 ABCC4

Column: 41467_2025_56642_MOESM4_ESM.xlsx-FigS10-FigS10_a-c
Genes (6): PCSK9 CYP3A4 HMGCS2 SQLE CYP2B6 HMGCR
